Paper: PMC11827247 (part 1 of 2)
Gene lists read by software from the paper's tables and supplementary files (Rummagene). Names were converted to human gene symbols, whatever the organism studied; row order is not kept.

Column: 41065_2025_Article_387.nxml--Genes
Genes (5): TAF15 AAAS VAMP2 SLC12A2 ESR1

Column: 41065_2025_387_MOESM5_ESM.xlsx-Sheet_1-Only_ESR
Genes (2363): USP39 ERGIC1 NLGN3 GRIK1 GPX2 FBXL17 HNRNPAB CD82 CKAP5 SORT1 PSIP1 GPR37 H2BC3 TBL3 SVIL SUPT20HL1 MTDH F13A1 MUC5B EMC10 HIPK1 DTNBP1 H1-0 EHD4 EIF4G2 CPEB4 SEC24A PI4KB CCL20 RGS2 HERPUD1 ARL1 ERMP1 MINPP1 SMTN RPF2 TMEM260 NFYB DUOXA2 IL23A WTAP STEEP1 SAE1 CUL5 MAGOH UBE4B CD79B XPO5 POGLUT3 KPNA1 PPIC LRP6 SLC30A1 OPRK1 TYRP1 HAP1 USF1 IGH ADAMTS13 LGR5 USP17L30 SAMD4A FSTL1 PLAU GZMK SNCG GOLT1B MC1R UBXN2A KRT7 JUND FBXO6 SF3B3 PLEKHF2 EFHC1 DERL3 F8 ARFGAP1 PRKAG1 TOR3A GPAT3 FKBP1A ZNF326 CPD RIDA HPX NCOR2 MGAT5B LRIT1 SRD5A2 ELOVL6 SLC35B1 CADPS ZFAND1 SCNN1G COL10A1 HNRNPR MYDGF UBR3 RETREG2 SUZ12 TRMT1L TMEM147 POGLUT2 H3C7 ROS1 BFAR ST3GAL4 ETF1 ZNF346 SF3B1 CEP104 CPB1 TMEM201 PJA2 YIPF5 CACYBP RNF139 AXDND1 ITK STK3 ASGR2 KTN1 ERO1B DUOXA1 RBM27 CHMP4B STAU2 GNPTAB SLC35D4 ADGRL1 DNAJB5 JPH4 ATP8B3 PEDS1 SUPT3H H4C1 MR1 H4C2 GPR151 U2SURP HMGN1 STX16 UACA MYH1 NUP58 MXRA7 DOLPP1 IFNL4 PRXL2A TAF9 CREB3L4 TAB1 PHLPP2 THRAP3 APH1A CALML3 SOAT2 MLF2 PCLAF ARHGEF3 POM121 H4C3 WDR59 POFUT1 CD74 DEK TLR8 SEH1L KLK6 TREML4 SF3A2 ALG9 NUP88 GIGYF1 TRAPPC10 DIPK1C SUPT7L FLG2 MIA2 LEMD2 FBXO2 SUCO FADS1 PLK3 RHEB ETS2 RBM7 DDX39A CLPTM1 TAOK1 GRAMD1B STEAP3 LCTL PLIN3 NOP58 GRID2 EMC6 OSBPL10 KRT79 PIAS4 BAG4 SNRPD2 TUBA8 SLFN11 LECT2 HACL2 NUP50 ARFGAP3 H2BC9 BLOC1S1 DDR1 TUSC3 AGPAT2 KLF15 ALG10 SORBS3 NHS RNF41 CCNB2 PTP4A2 MACO1 SNX19 CCDC88B RASGRF2 STK24 PITPNM1 RNFT1 CHAF1A RAB9A ZFPM2 KIR3DL1 IL37 SUB1 TXNDC12 CRTC2 H2BC14 MESD CCM2 CAPN5 STARD4 SLC27A6 TPTE2 SCG5 BYSL NME5 TES MSMO1 ZZEF1 USP17L28 PPP1R2 SHANK2 NDFIP1 SRSF9 MYO1D LPAR1 OS9 PIGZ PDIA2 SMC2 MFSD2A COL12A1 GLYR1 PIGV SNAI1 SCD5 DHRS1 DROSHA AKR1C3 ME2 CYP26B1 GOLPH3L HYAL2 RSL1D1 YKT6 UBE2J1 TM7SF2 NRBF2 FKBP11 ETAA1 FCN3 DCSTAMP MAN2B2 RPS21 GBA3 APLP2 GNAI1 TRIP11 THBS4 GMPS GGCX ANXA7 RNF185 CBY1 MAP2K7 UGT2B28 SMAD3 TMOD3 POLI PLOD2 TGM3 YOD1 IPO7 RNF128 ERGIC2 EXOSC1 CUL4B WNK3 TRIM59 RAB13 DEPTOR KCNJ6 SRPX SDC2 SEC22C ERC1 TRPV3 NBEA MAP4K1 FOXRED2 CSNK1A1 H2AZ2 ARB2A SLK SMC4 AGO1 LMBRD1 BACH1 DHX15 DBF4 SEMA4C KCNIP3 SPINK5 ASF1A PPP1CB GNA12 ILDR2 AAMP ZC3H14 SMIM14 PA2G4 PAK2 GATAD2A H4C5 SERPINB7 USP17L20 ACAN PRPSAP1 MX1 PPP1R14D ATXN7L3 MGAT5 CYP4A11 PPP1R14C TMEM161A CSTF2 H4C16 SLC35D2 KIF21B CDKN2AIP SNRPD1 KDM5B EIF3F FAM8A1 H4C12 CIDEC SFTPA1 SRRT TDRD3 KLRG1 ST8SIA4 COG5 MGAT2 TLCD4 NUDT12 FNDC3B P2RY2 ATP13A5 GRINA PTGES SEPTIN11 LMAN1L HSPA14 COL8A2 MYMX MICB MYOF ERMARD MELTF CALHM1 CLGN DNTTIP1 DHRS3 ORC5 METTL3 H2BC12L NAA15 PARM1 UBXN8 ZFYVE9 H2AC20 QRICH1 AP1G1 IQSEC2 SEC24C RNF126 SRP14 SECISBP2 HES1 KLC1 ELOVL3 SLU7 TAF6 SMPD4 RRAS2 CALU VPS4A GOLT1A RPL24 TRRAP CLINT1 POLDIP3 DHRS7 RPS27L PPP1R1A EEF2K POP7 RNF183 ECT2 ATIC SRSF3 CLCN2 NUAK2 RCE1 PPM1F ZDHHC2 DSC2 RAE1 OSBPL7 KPNA6 FMN2 SELENOF APLNR TAF2 TGIF1 DAB2IP LSM2 COBL IL36B RHBDD2 MAPKAPK2 DMP1 NLGN4X CD69 TEAD3 NELFE MALT1 PCSK2 TAGLN2 SURF4 GTSE1 OSBPL1A PLCD4 TMT1A TXNDC5 PIP4K2C YES1 ZFYVE1 CALD1 COPE CREB3L2 HABP4 MTMR9 LRIT3 KCNB2 ACTR1A RETREG3 ELAVL4 NFIC OSBPL3 TTC17 AGL CSPG4 ZDHHC16 PSCA CELF1 USP17L15 LUC7L HSPBP1 CCNG1 PIGH TAPBP TCF25 MYLK2 CYTH1 EPB41L3 CDC50A UBR4 ZBTB33 FADS3 CCDC88A FEM1B C6orf120 TMEM33 MAP4K2 DHX58 EIF3E H1-10 TMBIM1 SRRM2 PPP1R14A POM121C RPL37A COXFA4L3 TMEM94 PAFAH2 VMP1 DGKZ ALG10B ERP29 SF3B4 MAN2A1 BATF2 ACVRL1 H1-5 CYP26A1 H2BC12 GDPD3 RER1 ANK1 FMO1 EXTL1 PPP1R3B NUTF2 LIN28B CEMIP NAPG LY96 C1GALT1C1 KCNQ5 SHQ1 TXNDC11 ABLIM1 KRTCAP2 PDCL3 PEF1 CHAC2 PDE3A PTPN2 NENF EXOSC8 TASOR WIPI1 STARD3NL HDAC5 KRT6B RABGGTB TTC23L YIPF4 GDF2 DGKQ SEMA3B NUDT2 SORL1 CCPG1 GCN1 KRT17 CES3 MIP H2BC11 TSLP EXOC6 UPK1B UBN2 UBE2M SEC61A2 YIF1A PTGR1 ACTR3 PPP1R9B ESYT2 TMEM39B B3GALT6 MTMR6 CDNF SF3A3 KLHL24 TMEM100 TRPC4 SLC26A9 TM9SF4 SEC11A TRB ELOVL7 PTCRA SORBS1 PHLDA1 ATP2C1 ATP6V0E2 SPTSSA HTR2C SPINT2 PARP16 GORASP2 ITGB5 SIAH2 NOTCH4 PAM H2AC7 KIFAP3 YTHDF1 CRABP2 PORCN PRSS1 PIGG JAGN1 ATG4A IL10RA MBTPS2 BDKRB1 WEE1 SYPL2 ACER1 UGT2B11 TRAPPC13 DDI2 GGH TMED1 SERP1 NUFIP2 ZNF622 DIAPH2 MRPL1 CDC27 TAF5L H4C13 DKK3 LMBRD2 SMARCC2 SELENOS CHPT1 NOD1 IPO4 UVSSA OSGEP RBM22 SLC2A10 KLHL12 MARCHF2 SULF1 TFF1 AHSA1 PCIF1 ART1 ZMYM4 POLD3 SPCS2 RBPJ COLEC10 IL36A CYP2R1 CSK CIRBP TARBP1 ZW10 FOSL2 PDE9A UBXN6 SELENOK FKBP2 TTI2 IER3IP1 WDR45B ELK1 CEBPZ PFKFB3 UGT2B17 C3orf52 EDEM1 SNRPB VNN1 MPRIP RNF114 HMGCS1 LRRFIP2 SLC4A4 DUSP10 EIF3L RNF7 YBX3 FAF1 WDR74 ATP2C2 NDRG2 SF3B5 NUP188 CALCR AOX1 CNEP1R1 SPPL2C IGF2BP1 TRIM26 FUT4 DUOX1 RAMP2 PAK4 URM1 IRAK2 DTL USP33 UGT2A2 TIGAR TECRL BTF3L4 HMGB2 CHAF1B PHLPP1 TOR1B RPL36A KAT2A NLGN1 PKP3 PFN2 ADM2 PPP2R5C ASXL2 KLB MMS22L UBIAD1 FZD4 RC3H1 EDF1 TRAPPC9 TOP3B TPR ZCCHC3 PLA2G4C HCN2 BTN3A3 ANP32A PRAP1 RAET1G A1CF TAF10 SLC27A3 AKAP6 RALY PSKH1 USP17L2 GALNT1 ZRANB2 EEA1 PSME1 TAOK3 ARF3 RAB9B RESP18 H4C15 TAF5 TRIP13 USP17L1 DCP2 AFF4 GNRHR ARID1B ENO3 XIRP2 RCC1 TMT1B GNPTG LSR BLMH ITGAV CLEC18B PDLIM1 FKBP1B AVPR1A PRPS2 STXBP3 CPVL EVL FOXA2 P3H4 SAT1 EDC3 CPNE3 PRRC2C NUP37 MAPK13 EMC4 AGPAT1 ASB2 PPM1G CUL4A TSPYL5 AGPAT4 FHL1 HM13 UCK2 PSMF1 PPP1R15A PELO UTP15 PALS1 ADRA2C CANT1 RTN3 SEC61G TRAPPC5 CSE1L RRN3 RGS16 RCC2 FBXO11 GRB10 GPR78 MSBP1 TGOLN2 EIF4E2 MYRF CD1C ZDHHC4 CARHSP1 PTGER2 SGTB PCDH7 PIGM CERS4 PPP1R12C INSIG2 CD1D ATF6B COL6A2 FKBP9 LPCAT3 CDV3 SLC7A1 ACTL6A GOLGA2 MAN2A2 UBA2 SPCS1 RTCB SCAMP5 LGR6 AP3M1 CD320 ANO1 PRRC2A NAT8 CPED1 PUM3 NCBP1 A2M TMEM238L TMPRSS2 MIOX CTTNBP2NL NUCB1 USP17L4 HOMER1 PPP2R2A FAAH USE1 H1-1 SUMO3 CAV2 NUFIP1 NOP2 BAIAP2 DHX36 TDP2 EIF5 DYNC1LI1 RFT1 NRBP1 SEC24D CNOT1 WDHD1 TRAPPC8 RO60 HLA-DPA1 VPS51 PPIP5K1 KCNK2 APH1B CDH2 OSBPL9 PPM1A UGT2B10 C1S TM9SF3 ZDHHC15 NFX1 CREB3L3 SATB2 NLRC4 CBLN4 B4GAT1 MYL12B ERG28 RAB33B UBQLN4 H4C8 SERPINB1 CRIPTO GDI2 IPO8 PPP3CB JKAMP DUSP3 SGSH FBXO32 CTSZ SEZ6L TAF8 RHBDD1 KLF1 LRRC8B KLC2 E2F3 CPQ EXOSC7 SLC18A1 KCNE4 USP17L12 VKORC1L1 TNRC6B NKIRAS1 UBXN2B RIOK1 TACC3 CLPTM1L LTBP1 MAN1A2 TM7SF3 USP17L26 KDM3A PTPN12 RAB8B CLSTN1 ATG2B CD3D ARAF FKBPL KIF27 FAM20C SLC22A13 CYB561D2 SRXN1 B3GAT1 TMEM230 TMX4 NFIB LGALS7 SEC62 CXCR1 HERPUD2 CD109 HNRNPUL1 KDELR3 ATP6V1F TUBA3C TXNL1 SETD1A SSUH2 KCNN2 VPREB3 CSN1S1 VPS39 ALOX5AP ATP2B4 INHBE HS2ST1 SEC13 LIMA1 PTK7 HAS2 SGMS1 USP17L22 KAT7 SEPTIN7 LRPAP1 PREB SERPINB5 NOMO2 WLS LYSMD3 HIPK2 LRP8 NOC2L H2BC17 ADAM12 COL9A3 TMX3 LARP7 CNTN2 FAP FLOT1 CASC3 SUPT5H USP19 MSX2 CRYAA RPL17 DSE CPSF3 MT1X SLC12A6 SGPP2 DNAJB14 FMO3 MZB1 SERPINA10 PRKAB2 GRAMD4 TSPAN1 KRT16 TRAM1 DHH QKI TMED4 NUP42 KCNA4 TENT5C VASH1 SFTPA2 H4C6 FDFT1 DPY19L1 NOXA1 CORO2B ABCD4 NNMT PDIA5 RPS19BP1 MBTPS1 PSENEN H2AC6 PPP1R3C ZDHHC1 SYVN1 SERPINB6 BCL2L10 PLP2 CLASP2 TMED7 JDP2 USP17L11 B3GLCT ERH MCM6 GHDC SEC23B IMPA1 UBXN4 RASGRF1 BRF2 SMAD7 G6PC2 SNAI2 GNA11 FMN1 TM4SF20 CPE DSG3 HEY2 BCLAF1 UVRAG LOXL2 WDFY4 COG1 MAPK8IP1 SLC7A5 RAI14 NELL2 IKBIP CDH5 SMURF1 NKRF S1PR1 INPPL1 FLYWCH2 RPAP2 DPP3 KAT6B PSME4 POMGNT2 PYGL CYB5R4 DNAJC14 RFC5 WDFY3 MGAT4A TRIM22 MEST AKAP5 PPP2CA COL13A1 GAB1 NOMO3 AKT1S1 IFIT2 VASP MAP4K5 PNLDC1 TNIK KPNB1 SPATS2L RFC3 SCAP EDEM2 PLIN1 TSC22D2 EXPH5 AKR1C2 NAE1 CENPB PSPC1 TEC CLSPN WDR76 NOMO1 BTN3A1 TONSL SLC5A3 RBM6 S100A13 KDELR1 HIF1AN BACH2 PIGU QPCT PNPLA2 DGAT1 SEZ6L2 BACE2 CCNA1 POMP KLHDC10 SAMD8 EIF4B FKBP7 TSNAX FOSL1 NCBP2 ADAMTS5 USP17L10 CHGB MYOG LDAF1 H4C9 ZNF331 TNFRSF12A USP17L25 GRAMD1A CDK9 MVP RNF186 ATP10A RAD17 KRT6A DDX60L CDC45 ENAM CIC SPRING1 SC5D HNRNPF RABEP1 ZDHHC20 H4C4 CRELD2 UBAP2L CCND3 ADNP2 EIF1 ASB11 TIPIN SYNJ2BP METTL9 TRPV2 PPIL4 UBE2J2 DDX47 DNAJB12 ZDHHC14 TSPAN14 ATP2B2 CERT1 CDC42BPB MMP24-AS1-EDEM2 NAPRT EXTL3 DCT SGMS2 LOXL4 SFN RPP40 SPECC1L COPS6 WWP2 IL38 GPX8 SDF2L1 SORCS2 PPM1D LPP STC1 CDH13 DDB2 CDKN1C SRPK1 PDLIM3 HACD2 ORMDL1 ZDHHC19 SERPING1 TMEM258 PFKL LIMK1 CAMP NASP NCOA6 DOCK7 H3C13 MATN3 TCL1A RNF13 SPHK1 ADORA2B RNF2 PICK1 KCNJ4 LMO7 ERN2 BZW1 TIFA SIN3A CPA1 UGT2B7 SEC22A RAB18 SCNN1B MAP1LC3C NFYA NUP43 ST3GAL3 CTRC TRIP6 SPAG9 IL36RN DNAJB9 GPM6A OBSCN MATN1 LSM14A DCTN2 KRT10 RNF121 TXNRD3 PROZ RAD18 IGF2BP3 CHD2 SDF2 SLC35B4 RHOB UBN1 SRSF6 ASCC3 UBE2C RFC2 SDF4 SHISA5 CDC25A TRIP12 DAZAP1 DHRS7B IFNGR2 XYLT1 TLR5 TMEM151A PLPP3 SPIN1 SUMF2 CERCAM UBL5 MARCHF6 SNRNP70 EIF5B KCTD17 ADAMTS9 DR1 PPIH TRPV6 S100A10 HSD17B11 TMEM109 ARHGAP26 ANKFY1 TAF12 DSC1 SPPL3 SYNE3 HOXB9 PPP1R3A PLK4 STX8 ATP1B3 AP1G2 GPRC5A CD80 GAK CDC20 SGK3 MCM7 KCNIP2 GET4 ASB7 CDC5L USP17L5 MCTP1 MYH10 VKORC1 CHD6 MCM10 MT2A ARSK CLSTN3 PDCD11 CTTN CD1A PAPOLB ATOX1 TUBA3D INSIG1 NSG1 FABP12 SIAH1 HIRA TMEM14A APMAP HSD11B1 KCNH1 NFAT5 ENTPD5 U2AF1 PDGFA MAP2K3 DDX46 C3orf70 SDE2 BLTP2 MKNK1 VAMP7 LYAR CALML5 GUCY2C RNF122 SSR3 SLC7A11 H2BC15 PIGW OSBP OSBP2 NR2C2 APOL2 SEM1 COMP MBOAT2 TRIO CLNS1A CHAC1 TRAPPC2 KRT13 H2AJ SLC35A1 ATP2A3 ARF5 PDE4B MAPK8IP2 ANO3 DIXDC1 IGF2BP2 BLTP1 UNC93B1 TMUB1 ABHD4 AP3S1 DERL2 LAMA3 TFPI OTULINL C1orf35 SLC38A2 PKMYT1 EDEM3 PDCD10 BCAR1 FUBP1 CRTAP PTPN3 WDR44 KCND2 ZNF420 MGP SSR1 RPLP1 PGS1 GPAT4 ERAP2 NRROS PPP1R3F EIF2A ZNF451 RHOC ASB3 FZD6 PSMB8 LAMA5 PIGX CREB3L1 STRIT1 HLA-DRA BAG1 BTRC OSTC CSTA VTI1B DNAJC16 HSD17B3 AQP5 LRRC8A C2CD2L EPPK1 TSPO2 VAMP8 RNF145 DCAF1 RC3H2 ITGA2 RMP64 MAGI1 MGST2 KAT6A STK38 H2AZ1 CYP2C18 CEBPG RBM14 MGRN1 BCAP29 SLC39A10 MAPKAP1 DDX19A SEC31B IVL INPP5J PRKD2 CNN3 CEMIP2 BRSK2 ADAMTSL1 TOP2B RHBDL3 DNAJC12 COL9A1 RNF26 CYP3A7 NFYC SGCD PIK3C2B SERPINA12 SMPD2 LIMCH1 PTPN5 SLC30A3 BRI3BP KDSR AGPAT5 EIF5A2 EIF4E LTV1 RAB2A PXDNL SLC16A11 UGT2B4 PDCD6IP USP17L13 SPCS3 LPCAT1 CRHBP ERRFI1 SPAG5 ANAPC4 CNIH4 PKP1 MLST8 TMEM117 TSC22D3 PXDN PSMB9 TRAPPC2L PTP4A1 MEAK7 AMY1B CAPZA1 TAPBPL PPP5C H2BC5 SPINDOC ELAVL2 SLC35B2 ROR2 ERG MAN1A1 COPS2 TEK VMA21 SNRPE BET1L SKIC8 RIC3 EED TTK LSM4 NRM OSBPL2 EXOSC6 WASHC1 SP3 BRIP1 THOP1 SDR16C5 PIAS2 CCN1 GOLGA3 DDR2 TADA1 TMEM259 LMAN2 SLC4A1AP PPP1R13B CREBZF MTAP TMEM131L KCNAB1 ATP13A4 CLCN7 ARC NLRP12 ECM1 NUP85 PDPK1 EIF5AL1 RASSF7 UBXN7 POLR1E GP1BB SLC51A CBR1 S100G NPR2 UFSP2 JPT2 CYP4F8 PIGL LTK SRP9 TYK2 DSTN FITM2 GPX7 PIP4K2B PPM1L TFPT TMEM9 EBI3 SGF29 UBR2 EIF3K LARP4 ELAPOR1 WASL STX18 AZIN2 COIL CHRNB2 TADA3 USP4 KDM3B HSD17B2 AHCYL1 RETSAT RAB14 RBM25 RANGRF SLC4A11 RRP1 RHBDF2 DPM2 PPP1R14B IL15RA NME1-NME2 HSPA12A PIP4K2A LNPK RTN4R ALDH3B1 RECK EP400 SENP1 S100A7 SYNCRIP CHRNA1 RRS1 GET3 TMTC4 SESN1 SF3A1 S100A16 USP13 TMCC2 MARCKS ARSH TRA PLCG2 CTRL EMC3 HLA-DQA2 AVPR1B EDC4 OTUD4 RBM4 HSPB6 ANTXR2 AMHR2 NAV1 NT5E PLD1 DLG1 FHOD1 INS-IGF2 PYGB RAB6B MGAT4D ERP27 NR1I3 PI4K2A STX7 PLRG1 PTPRF EXOSC4 NPPC RHBDF1 COPG1 CBLN1 CREBRF TMEM106C VGF TNXB NUMA1 HSF2 ACSL6 HNRNPA0 PTGIS EXOSC2 HDLBP OSTF1 MANF SULT1A3 RAB38 ESD PIK3C3 CDK5RAP3 STYXL1 H2BC8 UBE2G2 NCEH1 ENDOD1 MARCHF4 EOGT CDC73 TBC1D20 HP1BP3 SERPINB4 RNF207 PSMG1 P2RX4 IBSP RNF19A TRIM33 ASGR1 LYNX1 ATAT1 PPP1R3E CH25H FXYD7 P4HTM G3BP2 TUBA3E GPR31 ARV1 SMG1 PHC1 MAP3K6 TRAPPC4 C11orf58 GOLIM4 TRH GDPD5 IL32 NCK2 PHTF2 RALYL NET1 ANAPC1 REEP4 BTBD10 ATG2A APOD TREH ADPGK NLRP5 USP5 ANKS4B SERINC1 AKAP13 HSPA6 JPH2 MAP3K20 TRA2B SYMPK SESN3 TNPO1 MPP7 IL11 CTBP2 LGI4 HSPA13 CIDEB SNX21 GANC ARL6IP1 STC2 ELOVL2 EI24 SNRPD3 COL6A3 CAMK2B RNF40 UBL4A IRF2BP2 RNF19B CYP4F2 TM9SF2 PFKP BPTF HLA-DRB5 H2AC4 FMO5 CYP4F22 USP17L7 ZACN ITGA3 STARD5 FCER2 RASGRP1 ATL2 ZDHHC3 TMED9 CTDNEP1 TRAF3IP2 USP17L19 RPL39 PPP1R9A TUBB8 STX17 NCOA3 ROBO1 ALOX15 XTBD1 NLRP1 SNRPA1 ZDHHC5 SRI STK25 ADRA2A GDI1 CORO1C GLI1 GABRB3 EMC7 EGLN2 MPPE1 XRN2 RPL36AL TAF4 SUPT6H TEX264 PENK BTN3A2 GSTM2 EIF3C AHNAK CRTC3 MAPK15 MANBA DIAPH3 OSBPL5 FXR2 SGCG PRPF19 BABAM2 RECQL SNRNP40 ME1 ITPKB PRP4K DIP2A SEC23IP PGAP2 EIF3B DIRAS1 TMED2 EIF3A PPP2CB UCHL3 BHMT RBM11 PKN1 LPA BTF3 LARP1 MAGEA3 CD151 PANX1 INHA UGGT1 CYP2S1 CRK HPN MAP2K5 AQP11 DYRK1B SPTB RNF5 AGR3 SRP68 SUGP2 ARFGAP2 PSMA8 SVIP NUDT21 ORMDL2 ABL2 RRAGC TBXA2R CBX8 PGAM2 PPP1R7 SEL1L AKR1C1 RNF112 SACM1L WDR6 AGFG1 SLC6A2 LRRC8D USP20 ZYX SLC35G1 FNDC4 CBX4 ID1 IP6K1 PPP1R8 PES1 HSD17B7 AP2A1 CEP131 TMEM174 FAM171A1 FERMT2 USO1 NUP153 LPCAT4 RTN1 MGST1 ATP11C PIM2 NUPR1 MINK1 ERGIC3 NAPA PTP4A3 GPR4 FICD UPK1A ERLEC1 ARHGAP32 HPF1 SEC24B TGFB1I1 RAB2B KCNC1 NFKBIZ HAS3 LSS CTSE XXYLT1 DSPP USP17L18 RABGGTA PALLD LCT CYP46A1 DNAJB4 KIDINS220 ERO1A ITCH RPL41 RORA PPP1R16B MAP4K4 ERAP1 POLR2G DAPK3 PLD2 EPM2AIP1 SCNN1A SUMO2 H2AC18 CDC25B AOC3 LAMC1 ASTN2 USP10 CTNNBIP1 PDZD2 ARMC10 USP17L3 NCS1 ORMDL3 MUC5AC DHRS9 HSD11B2 MIA3 LRRC47 ZKSCAN4 USP17L8 SSRP1 EXOSC10 VANGL2 IL22 TESPA1 KCNIP4 MCM2 NFE2L3 SLC26A2 TFPI2 CTCF ARFGEF2 UBE2K SLC23A2 ODF1 HRC HLTF NFRKB SLMAP COPG2 TNNC2 PTPN7 ETV5 CBLN3 SART1 QSOX1 EIF3M SUPT20H SERPINB2 SPRTN TTC27 ECPAS GAS2 TSG101 CIZ1 IK EIF3D HTATSF1 IER3 GJC1 TRPS1 POP1 WDR77 ULBP1 CLEC2D FBLN5 SSR2 RRAGA DEFA5 DNAJC1 KRT9 RAB15 TENM2 SLN OLFM1 DERL1 RBM42 PPIL2 SEC23A IGFBP1 PPP1R3D LAMB2 GJA8 STX4 FMOD ATP8A1 MOSPD2 NTPCR EIF3H H4C14 KRT2 TOR1AIP2 USP17L29 SDCBP RDX FCGRT UBE2S CERS1 H2BC13 SAR1A S100P LCN1 LAMB3 CD86 NIBAN1 GIMAP7 SLC24A3 EIF4ENIF1 MSBP2 PIGC SRSF4 UMOD TMTC1 CSNK1D ATP1B2 MAP3K14 AUP1 UBTF RNPEP ENY2 SNX10 MOV10 DOCK4 HPD CDIPT MTA2 PECR CRHR2 DUSP5 LPCAT2 FXYD1 EXOSC5 JMY ORAI3 LDAH CD247 NCK1 ARHGAP35 LIMD1 NOX5 RAB1B MRPS6 AGAP3 ULBP2 USP28 OTUB1 SGPP1 STK39 MAP2K6 LRRC8C WAC YTHDF2 BAZ1B ORC2 ZDHHC23 SAFB USP35 VTI1A TGM1 ZDHHC8 PRPF40A AMY2A MAPK8IP3 REEP5 TRAPPC3 CYP2A6 SYNPO CACNB2 PLCL2 DNAJC11 TRPC5 GPSM1 KPNA2 HTN3 CADPS2 CSF3R ATG9A GET1 TMEM127 DIO1 CCHCR1 REG1A ZSWIM3 IPO9 STK26 ZC3H12A APBB2 DUSP13B RABAC1 ZFAND2A BCL10 ADCY9 B4GALT1 UGT8 CERS5 PI4K2B SLC37A1 ENC1 SCARA3 PALB2 TRAM2 PPP1R1C FAM120A PIGF MYL12A H2AC14 AQP1 CSMD1 EVA1A ADGRE5 AASDHPPT PSMB10 TRPC4AP ATE1 CHORDC1 ABCA7 CHRNE DCP1A UGGT2 USP17L24 MEPCE SART3 TSPAN33 PPP1R3G TAF6L MRPL52 H4C11 EXTL2 AMY2B TPD52 GRIP1 UBE2G1 SH3KBP1 STBD1 KSR1 GNAI3 USP2 TBXAS1 PHF2 ARF6 HTR3E CDK13 NSDHL DCP1B CYRIB CLCN1 NACA TMEM208 IL18R1 ANP32E UGT2B15 ECEL1 USP17L21 PTGDS ATAD5 PARN BICD1 PIGR LMAN2L PNLIP GOPC YTHDF3 CD81 KRIT1 FUT8 RIOK2 PTPRA TMCC1 TOPBP1 ANP32B LTBP2 EXOC5 SQLE EFTUD2 NUDT5 ALK CREB3 SLC6A12 TMEM41B FUBP3 SENP3 MCM4 DYNLL2 SORBS2 PIGB LIN28A MYO1B DOP1B ZNF516 WWTR1 RFC4 PTAFR HLA-E TCF20 SIK2 PDLIM5 FBXW11 M6PR ADRA2B SNTB2 CARD14 PTDSS2 IL36G SIRT7 GPR107 TAB3 FAM3A COL5A1 ASIC2 RPL26L1 ADCY8 MCTS1 CARD11 PPIB SAFB2 SMAD1 CDC34 YIPF6 NMT1 CABIN1 ZFAND2B PIGBOS1 CAPNS1 ATP10B IST1 SF1 SERP2 ASPSCR1 HEY1 ASB17 TADA2B PTGIR C18orf32 CALCRL POU2F1 ABCF1 PNMT SPATA12 ACOT8 MAN2C1 SPRY2 COL9A2 TMTC3 EMC9 ARF4 SRRM1 GOLGA5 RING1 SIN3B CARD16 KDELR2 PPP1R12B PSORS1C1 MTA1 ABCB9 PCSK7 DAD1 WDR83OS BCCIP AGRN HNRNPH3 HBG2 MMGT1 TXNDC16 LOC122513141 NXF1 PTMA CGRRF1 ARID1A GORASP1 GABRD LRRC8E IRF2 TMEM119 PIGK EEF1D SELENOM ZC3HAV1 TERF2IP CORO1B TIAL1 LPGAT1 P2RY6 CES2 ITGB4 SGTA CCAR1 GSTM4 KCTD12 SERPINA2 ADH5 USP17L17 RBM3 FAM162A CSDE1 MGAT1 YIF1B PCYT1B CSNK2A2 PIGS FBXO45 TMEM68 USP17L27 KCTD13 SPTA1 H2BC26 CAVIN1 MED25 TNRC6A KLRD1 PCSK4 USP22 IPO11 LYPLA1 THEM6 IHH MSI2 PDCD6 LPIN2 CYP2A13 CRELD1 SLC27A5 LSM14B BET1 HACL1 SERPINB3 TRIM13 RECQL5 USP36 SELENOT PSMD5

Column: 41065_2025_387_MOESM5_ESM.xlsx-Sheet_1-Only_MD
Genes (1696): MOAP1 FBXL4 C1QA BCAM BANK1 OTC PLPBP SSBP3 SLC16A2 SOX17 RAD51C CEBPE RAB28 B3GNT5 H3C12 APOC2 ATP5F1D DNAAF1 TCTN1 SLC39A9 WHRN TGS1 FOXP3 GLT8D1 SLC25A2 MUTYH DCDC2 UGP2 PCDHGA3 IL7R GPR143 MRPS10 WDR35 ADI1 BRAT1 GRM7 SAMD9L QRSL1 GPD1 AHI1 NDE1 ISL1 NDUFA13 GRSF1 IL4R BBS10 FGF7 NTF3 NME3 CCL26 FSHR TNFSF15 FOXL2 MACF1 TMSB4X NDUFA1 ARL2 BCKDHB MILR1 DPYSL5 STMN2 MRPL22 MITD1 PPP2R5D SURF6 HYDIN HKDC1 FAM216B PANK2 NECTIN2 MPZL1 PMPCA LDB3 PDGFC MRPL11 NR5A2 NAXE PDCD5 DNAJC15 POU4F3 INTS5 RTRAF LMX1B PMS2 PDZD7 MMAA SMCR8 USP45 SLC25A31 BRF1 SCCPDH MTIF2 AFG2A CNGA1 PHOX2A KIF7 REST ACACB UBE2A RMDN2 MAK KISS1R ZNF592 LIPE XRCC2 TDP1 ASCL1 OAS1 URI1 MRM1 IRF7 PRELID3A TPK1 AHSP ECI2 MKS1 SIM1 OSGEPL1 MLYCD PIGQ MRPL46 OR51I1 CRY1 FLI1 CHCHD5 DOCK1 SCN2A FSD1 PET100 MAPK12 POC1B TUBGCP6 COX14 COX7A1 VAT1 BIRC6 HSPB7 MED12L DALRD3 HOXA1 NOA1 SEPSECS SLC2A2 NR2E3 SLC16A4 UMPS CARS2 MAG MCHR2 ABCD2 PPOX COA1 ADCY3 EYS RSPH9 TYMP KLF6 ADK RERE SUCLG1 PDP2 NDUFAB1 RLBP1 NSD2 CC2D2A DNAL1 NEBL PIGY SLC22A12 SLC25A28 MPLKIP MTNAP1 MTERF2 NDUFA3 CACNA1B GPT RGS9BP CHCHD4 EYA1 CNNM4 MICU2 FBXL7 MRPS14 MMACHC ETFBKMT PAK5 LATS1 PAX3 CHCHD6 CNGB1 NFS1 PHYKPL TSFM BABAM1 BSND GSDME RD3 IQCB1 INPP5E CORIN H3-3B SH2B1 TMEM11 MRPS7 CFI NMNAT1 TMEM237 LGALS4 MFSD8 MTERF1 MRPL50 APOOL UNC119 ALS2 MICOS10 GHRH ASAH2 NCAPH2 INCENP MTCH1 DTYMK MAL GGPS1 RIPK3 TSEN54 RTEL1 BMI1 AP4B1 SLC25A12 RLIG1 TRIM14 AP1S3 GIPC1 GATM THRB CLDN7 HAGH OTUD6B MTCH2 RNASEH2A PI3 SNPH SLC24A1 RSPH4A ATP4A RGR TMEM240 AVIL SNU13 HLCS CD209 SLC25A26 KCNN3 SLC46A1 FAXC ERBB4 MOCOS RNF220 PDE6B PCNT UQCR10 ZSWIM7 BEX2 NKX2-5 SLC39A5 P2RY11 MCUR1 SIAH3 BBS1 PLEKHG5 RAPSN SLC31A1 SPG11 TMEM256 PRLR ARHGAP11B NDUFAF6 FGF8 LMOD1 PHF3 POU4F1 SLC22A4 TMEM231 DDX56 SLC25A35 GNPAT ESS2 TRMT10A ITGAX GNMT NHP2 PUS3 CLDN10 BLK PTGES2 TIMM9 MSTO1 TTC21B MCAM PLD6 TRIM8 NR0B1 UNC80 CTNS OR8J1 ALAD TSPYL1 MRPS15 LSM7 NCF4 APTX NEUROG1 CUTA MOCS2 FXN BCO2 OPN1LW TIMM10B TGM6 C1QB MT-ND4L ABCC9 RP2 KIF3A PTPRD ACSM2A ZDHHC24 LAMA1 UROS ESRRB PDE4A NME8 MDGA2 KMO MYPN BOLA2B TK1 PNP SLC25A19 SMAD9 POLGARF PGP OFD1 DUX4 WARS2 SMARCE1 SLC52A3 ATP5MC1 ATP5MF SLC25A41 MFF FOXG1 TAX1BP1 MPI STRC NIPA1 CRX MTPN PRDM16 SLC25A16 AMN ME3 OTOA VPS54 TECTA COQ2 KIF5A C1QC CLDN14 MMADHC ARL6 KCTD15 CLCNKB NDUFAF5 SUPV3L1 ADD3 RIMS1 PRKAR2B ATOH1 AP4M1 TIGIT SPG21 MTFR2 SPAG1 ICOS CD93 MEFV VPS45 CYB561 RNASEH2C PDHA2 ASPA CUL9 SLC9B1 TIMM17A PTCD3 CFHR4 RMDN1 DCTN6 QTRT1 STK4 TBX20 MKKS TOMM22 RHOT2 SLC38A8 EPHB2 TRIT1 ACKR1 TTC8 CACNA1G MTFP1 WDR41 SARS2 GLS2 EHHADH WDR11 SOCS1 VIPAS39 XRCC3 NME6 FARS2 ACOT7 UNC13A PPRC1 C5 TET2 NSUN3 MMAB FCGR3B PRODH2 SLC19A2 MRPS16 AIF1 PPTC7 NDN NIPSNAP1 USP48 ETV6 IMMP2L FLCN FAT1 DRG2 CLBA1 PRPF3 ZNF862 INA COX7B SCN9A SLC20A2 ASPNAT RASSF1 MADD NPR1 ATP2B3 NLN COQ10A GATAD1 GUCA1A CAPN10 SLC29A3 CFAP92 CNNM3 PEX26 CLIC5 MORC2 NSD1 FASTKD4 MT-ND2 MTIF3 COX4I2 CIB2 DRAM2 CEP19 TMEM63A RP1 TNKS2 PPARGC1B KIF1A COG6 TNFRSF13B ALKBH7 IFT140 CYB5R1 MAPK11 NUDT19 MRPS34 TRAF7 TRAK2 TMEM70 MAGI2 ZNF335 USP11 MRPS26 CHCHD1 TICAM1 THOC1 ELP4 FERMT3 ACAA2 DDX27 GRIK2 LYRM4 NDUFC2-KCTD14 NEB SLC5A2 MRPL24 CDC40 AP1S2 PHF21B SLC17A6 NOTCH2NLC MRPL49 CIT PHKA2 FOXD3 MRPL40 PPP6C AFG1L DDHD2 CISD1 MRPS25 BCAT1 APOC4 ACAT2 PEX6 MGME1 MCEE OGA NDUFAF4 GATAD2B BMF PAPOLG GNB3 COA4 SDHAF4 P2RY12 PAX6 CA8 MRPS5 EDIL3 MTRF1 ALCAM DPH5 DNAAF2 BTG2 SLC5A1 SLC25A37 TECPR2 GADD45GIP1 CISD3 GC SETDB1 AMPH MYO5B HCN4 PNISR DHODH TIMM8A JAK3 MT-CYB CSF2RA IMP3 ALAS1 USH1C PRMT7 VEGFB CHCHD7 KAT14 PHKA1 SLC25A32 POLDIP2 LARGE1 GTPBP3 NEURL4 TCTN3 KCNJ13 ABCA12 TSEN34 C1QTNF5 RCBTB1 ACOT13 MRPL38 WRAP53 RAB5B KCTD7 SCN3A TMOD4 GFM2 GFM1 INTS2 POU3F4 HMGCS2 WRAP73 BCOR POLR3K LIPT1 MST1 EPHA4 MTARC2 AMACR MRPL19 MLH3 ADGRV1 PMPCB GSS MRM2 TMEM177 PTPDC1 COQ4 ZNF365 DPYS OGDHL FCGR3A COX7B2 DMXL2 BHLHA15 GALE PRCD FIG4 ACADS GUCY1B1 TRNT1 DEFA4 CDH23 KRTCAP3 SELENOO MTRFR RAB32 TDRKH LSM11 REV3L ZEB2 MPC1 ASCC1 COX6A2 PHACTR2 GBE1 DGUOK NR1D1 L2HGDH SLC52A1 WASF1 GOT1 CHMP2B AK8 ATN1 YARS2 LOXHD1 CFHR3 BAMBI POU2AF1 USP30 DNAAF5 MTMR2 NIPSNAP2 LYRM1 ATP5MF-PTCD1 COX7A2 FGF3 AIPL1 ABAT GRHPR EPG5 ARHGEF1 COQ10B SLC25A29 ELP2 IFT88 PDE4D ANKRD26 SPIB RNLS LCA5 THRA PEX12 PM20D1 REEP6 BBS2 IMMP1L LOXL3 CPA6 TOM1 MRPL15 KYNU TUBB1 ADCK2 MAIP1 FGF10 OCRL MRPS23 IL33R KCNC3 LONP2 STX11 TMEM107 PAFAH1B1 UPB1 KCNT1 DNASE2 BBS12 MRPL23 IMPDH1 STH LYVE1 SGO2 SP2 ETFDH GLI3 MLXIP XRCC4 TSEN2 EME2 MIEF2 ARMS2 SLC4A7 NDUFB3 POLB FANCA CSF1R PDK2 KDM5C PHOX2B COX8C TRMT61B SLC25A51 PRKACG MRPL3 SLC10A2 LYST AK1 PRTN3 IL2RG SUFU FDX1 TFAP2B CTPS1 CCND2 SNRPN AIRE GJC2 PLEKHN1 DDX23 SCAF4 ARMCX5 MIB2 RMND1 RASGRP2 NDUFB6 CDHR1 HEATR3 PUS10 PRF1 SERAC1 ANGPTL6 MRPS35 DCK QARS1 PEX2 ABHD2 CFAP418 TMC1 MCPH1 NEUROD1 DUSP1 ZNF746 GABPB1 ESRRA SQOR SLC25A36 BUD23 CRB1 CDH3 GLI2 CHDH TRIM63 PDE8B NME4 SACS IRF4 COA3 CCR7 POLR3B NRGN NDUFC2 GFI1B TIMM13 BRD1 PRICKLE3 PHAX TNIP1 WDR37 ZNFX1 RGS9 CROT MYZAP IVD CORO1A PODXL IL17RA RHD GJB6 WDR19 VARS2 PPBP NUDT6 VPS11 OPN4 GCM2 SLC25A33 PJVK COQ5 DAOA IDI1 GPR65 MRPL14 NLE1 MRPS12 NUBPL IBA57 TEFM EFL1 PAM16 CEACAM16 ELAC2 PAX4 TFB1M NHLRC2 THAP1 ABCC4 NPHP3 EGR2 PIH1D2 NRL NGB ERAL1 RFX1 MYL3 PF4 SRA1 PTGES3L LRSAM1 FDPS TCTN2 FFAR4 IFT38 CCDC40 RARRES2 CBFA2T3 KMT2E GNAT2 PNOC CCN6 SLC25A39 PDK3 ATP6V0A4 CCNE1 ZFYVE26 OPHN1 SDHAF2 TBX1 RECQL4 COX10 CA5A ZNHIT3 DNAJC6 MRPL45 RPGRIP1 CAMK4 ITLN1 HDAC8 XPNPEP3 SPI1 GATB ACAD10 COX8A TNFRSF9 ZMYND10 CUTC CD70 TTC28 ACP5 MERTK AP1S1 UNC13D ACP3 KLK1 INO80 ECI1 MT-ATP8 ADA2 MYO15A MECR APOBEC3A PUS1 OPA3 SLC25A14 CLDN5 PDZD9 ARX DNAH5 TMEM126B HCCS MRPL13 SLC26A1 CARTPT DYNLT1 ADRB3 HOGA1 SLC13A5 NOP10 DNAJA3 CAMKMT CSPP1 TMEM18 NTN1 CTBP1 PTRHD1 ALDH1L1 TMLHE SLC7A6OS PLS1 BCKDK NRDC AGXT2 TIMM8B UBE4A SOST MRPL18 CHKB TRMU CWF19L1 GK2 CYP11B2 TBX3 VWA7 HPDL FOXRED1 PIK3R4 AIM2 MRM3 SCT COX11 AKR1D1 IFT27 CYP24A1 GATC OGFOD2 TOP3A TNFRSF8 AIMP2 UQCRQ RNASEH1 CEP78 PPCS RBBP8 MICU3 DNAJC19 USP18 ODAD2 MPV17L2 OCIAD1 PLXND1 PEX16 JAM3 DCX CYFIP2 MYBPC1 PRODH ALMS1 TBC1D24 RAB33A ATAD3C PDSS1 CCDC28B SH2D1A STOX1 RPIA PHKG2 MTFMT MRPS11 NEFL ADRA1D PDE2A GSDMD NR4A2 SELL KIF21A CNOT4 HBS1L COX17 POLE SLC44A1 GATD3 PARS2 COQ9 HNF1B MTRR TIMM21 VPS41 TIMM29 CSTPP1 NT5M SLC22A2 TYROBP KIAA0319L ATP6V1B1 ZNHIT1 TMEM135 RACGAP1 HMBS TIMM23 LIAS ANGPT1 NDUFB4 HESX1 HINT2 EPB41 DYNC2I1 COXFA4L2 FAM111A UBR1 PAX5 HTATIP2 DMAC1 PALM2AKAP2 NBEAL2 VPS52 NEK1 AUH SLC2A9 ECH1 NAGS MSS51 SCN4B PDSS2 SLC25A42 TRIOBP IL7 POLR3H ATPAF2 FGF12 POMGNT1 COA7 SMARCB1 ODAD3 TIMM22 RAG1 LHX4 COMMD1 ACTN3 WDR81 COX20 DBR1 MTRF1L BCL2L2 ADPRH GAN SFXN4 IMPG1 RBFOX3 SDHAF3 ACSM6 DEAF1 NKAP MTSS1 MAGEL2 COA8 SLC17A8 INTS4 COLQ PRPH ATP12A RNF213 NEFM NKX6-2 PRELID1 MRPS21 PIDD1 DDX28 DCLRE1C TMEM126A GMPPA MOG PET117 ADH1B UNC45A PDK4 FTMT IGHMBP2 FDX2 LCP2 ADIPOR1 DNMT3B GTF2H4 PRIM1 PDXK TIMMDC1 TOMM7 NDUFAF8 APOC1 ACOX2 PRICKLE2 VSX1 TINF2 NEUROD2 PNMA2 GYG2 PRX VPS53 PID1 DPYD COL11A2 JMJD8 MRPS17 ALKBH1 ITPA FGD4 TAMM41 SFXN2 GSTT1 ERCC6L2 GLIS3 SLC29A1 EDAR KIF2A SLC2A3 RP1L1 SCN11A RXRB CCNC AP3B2 NCF1 HACD1 ELAPOR2 PTCD2 GPD1L APOC3 LBP TST NDUFB2 IRF5 NDUFA11 NPTX2 TMEM186 HK3 TRAK1 FGR IFNGR1 SLC25A38 ATCAY TWF2 SPR GUCA1ANB-GUCA1A CASZ1 BOLA3 ACOT11 PGF RUNDC1 PAH GK RAP1B POLG2 CHD3 USH1G CRYZ FAM161A CACNA1F PITPNM3 CFAP298 MPPED1 UQCRB GCSH CCDC39 AIP NFE2 NRIP1 MRPS27 CACNA1H ACSS1 TOP1MT LIFR DARS1 C3AR1 SLC25A21 TMEM65 ITSN2 STMP1 MTO1 DCAF7 DNAJC21 ZBTB11 ARL2BP CHMP5 CLUH NFASC DDC TOMM40L DARS2 FARSB RPGR CYP27B1 KANK1 COX16 IL12RB1 CXADR ISOC2 IKZF1 KCNV2 NOL9 GAS7 PYURF HARS2 POT1 SYNJ2BP-COX16 PARP10 EPC1 PRDM13 PEX10 RARS2 KCNJ3 OTX2 ALDH4A1 AGPS FAM216A ST3GAL5 LIPT2 PDE10A GNAT1 MT-ND6 GPD2 FASTK DOCK6 TXNRD2 PROCR TAC3 MICOS13 UQCC2 NAGA MRPL34 MED12 NTHL1 GREM1 C2CD3 NR2F2 COX7C CFAP410 EFHD1 TNK2 NOX3 CNTF MEGF9 PRIMPOL LYRM7 AP3D1 KIFBP PEX14 ATP5F1E COQ8B PCDH15 ZHX2 TNKS CCDC186 TNNC1 CLYBL NPR3 CALB2 EIF6 ZAP70 TBL1X AKAP10 LIG4 DUT CRB2 MTHFS AGMAT ZFHX3 MDFIC GNB5 ITGAM TARS2 HEPH TTLL5 GRK6 PMS1 VPS35L FABP3 GATA3 OGN USHBP1 TPH1 MYOM2 HAND2 MYH3 NALCN TTC19 CXCL9 BBS5 SH3GLB1 MAD1L1 ADPRS EARS2 CRLS1 ADH1C OTOG ACADL CLEC16A MIEF1 NEU4 SAA2 AADAT SHOC2 SLF2 ATXN10 MALSU1 PER1 NDUFAF7 LSP1 FMC1 FAHD1 LMOD3 ERCC3 NDUFA2 AGBL5 MC3R TTBK2 RAB11FIP5 C11orf65 CD68 PARVB FGF13 MIPEP SPATA7 MOBP SPTBN2 TK2 MT-ND5 FUNDC2 CEP89 GOT2 F11R ACAD11 FASTKD5 SLPI TIMM23B SLC7A9 VEZT KCNU1 TWIST1 PEX1 NEGR1 COASY BCAT2 SETD5 PDE11A STAT4 IL9 WASHC4 MYH2 ATP5MG MRPL37 KYAT1 PRPH2 UQCC3 LHX3 FNIP1 CDKN2B NEXN RPS6KA5 PPIL1 F11 DNA2 MRPL48 FBP1 HIBADH MRPS30 UNG LTBP4 FGF17 PRDM8 DNAH7 GM2A P2RX3 PRRT2 AXIN1 ATOH7 NMNAT2 BOLA1 PNPLA4 DLK1 HRG PCGF2 FASTKD2 CEP250 NDUFB7 CHRNB4 CX3CR1 LRRC56 NPHP4 SDHAF1 INVS ARL3 AP5Z1 IL21R WT1 BTD SFXN5 UROD DNM1 MRPL47 PRORP GSTA4 SLC25A34 DEPDC5 PRPF4 PTPMT1 RAX2 SH3TC2 GTPBP2 SCN4A NEK9 C2orf69 SARDH TOPORS NUDT10 AGTR2 IFNA2 ATPAF1 COX18 TRMT10B SPATA18 SLC25A52 IKBKE COX19 RS1 DDX4 MRPL2 KLF5 ATP5MC3 MTLN ALAS2 DNAH11 BMP1 NR4A3 PCARE NHERF1 GAREM2 PYY AGXT TIMM10 SLC41A3 HIP1 NDUFS5 SUGCT FLVCR1 NAT2 DHX37 KISS1 FMC1-LUC7L2 KCNK9 COA5 CFHR1 ZNF454 CACNA2D4 TKFC UBAP1 PDE6C GAD1 DAB1 PIF1 LASP1 DCAF5 AP4S1 MPV17L FAM149B1 SLFN14 MRPL33 GLRX5 TET3 KIAA0586 PDE6G DNAJC30 SLC25A53 AMPD1 TRMT5 CDCA3 SUMF1 IARS2 NADK2 DHFR2 COX15 SLC52A2 RCC1L MPV17 PER2 BOLA2 CPLX2 ZC4H2 SEMA3A NARS2 METAP1D PDCD1 ARHGEF10 GPR179 GALT CCS PDE6A MCAT NDUFB11 HSCB SEPTIN12 FHL2 CD28 FPGS RAB11B DDAH1 PCYT2 CEP55 SIX3 CD226 MDK PLEKHG4 KLHL7 GUCY2D COX6A1 ISCA1 DDX10 GYG1 FAM241A SLC35C1 RRM2B LAMP3 KIZ COQ7 CXCL14 ACAD8 DSTYK KCNJ10 ZNF205 ACOX3 GIP HSD17B8 PGAP1 VPS72 UQCC1 DNAAF3 MEGF10 TACR3 ADAM22 GAR1 GAMT TBC1D15 HAVCR2 ANGPTL3 MYOM1 ATP5MC2 MTERF3 TP53AIP1 PROK2 DNMBP TREM1 GREB1L NUBP2 MTG2 VSX2 POLR2L MTPAP B9D1 ANOS1 CNGB3 CLEC11A MTG1 LINGO1 DOCK8 RALA NDUFAF1 QSOX2 UXT MMEL1 COA6 GCLM IFNAR2 HSDL2 CDH18 SNAPC4 SDHD GUCA1B CCL27 DMAC2 RASA1 CKAP2 SMIM20 BIN1 PPP2R3C CSF2RB DHTKD1 RNF146 CBR4 CDK5RAP1 GNAI2 IFT172 IL4I1 MTX1 SHMT1 IDH3B SETD1B OPN1MW PIK3R5 RNMT SLC19A3 CALCOCO2 GDF6 DCAF17 THY1 MT-CO3 APEX2 OXCT1 LAS1L ALDH6A1 PAX2 SAG CFD JTB CAAP1 NDUFB1 GDF9 CYP11B1 B9D2 MYO1H IMPG2 COPS4 PEX13 VPS33B YRDC ISCA2 OARD1 LZTFL1 LETMD1 SLC10A1 SBF2 WDR4 CPLANE1 KIF5C TMEM102 SLC39A4 WDR62 MRPL4 LUC7L2 SDCCAG8 PREPL RPGRIP1L GDAP1L1 SOX10 DMGDH GRM6 TSPOAP1 NPHP1 MAF ATP5PF MRPL44 COQ6 NDUFC1 PDGFRL NTF4 SULT4A1 TMEM216 RDH13 ABHD10 MARS2 OSTM1 LIMS2 GNB4 DDAH2 FABP2 MYO3A GRIA3 PTCH1 COQ3 CCKAR TFB2M MRPL21 STAMBP INSL3 STXBP2 BBS7 METTL8 LITAF NARS1 FOXP1 UQCRH GLCE APOBR OGG1 MIX23 PHYH AK3
